Gene lists read by software from the paper's tables and supplementary files (Rummagene). Names were converted to human gene symbols, whatever the organism studied; row order is not kept.

Genes (6): GAA GCA GGCT GGT1 GLS TAT
Column: 12879_2021_Article_6385.nxml--RefCodon
Caption: specialization [12]. Our population study revealed that lineages differentiation of M. tuberculosis L2 and L**4**  Estimation of SNPs that might have been subject to stabilizing or diversifying selection between M. tuberculosis Lineage 2 and 4, Guangxi, China, 2018ATCGATGCAGCGGACCTCTCGGCTAGCTACGGA

Genes (6): ATM GCA GCG GLS GLYAT QPCT
Column: 12879_2021_Article_6385.nxml--AlterCodon

Paper: PMC8377953
